Gene lists read by software from the paper's tables and supplementary files (Rummagene). Names were converted to human gene symbols, whatever the organism studied; row order is not kept.

Genes (5): ACTB, GAPDH, HPRT1, RPL13A, RPL32
Column: ott-12-835.nxml--Gene_name
Caption: Candidate reference genes for normalization and the expression stability were calculated by the NormFinder programGAPDHU6ACTBRPL32RPL13AHPRT1

Paper: PMC6355169
